Paper: PMC8176212
Gene lists read by software from the paper's tables and supplementary files (Rummagene). Names were converted to human gene symbols, whatever the organism studied; row order is not kept.

Column: fphys-12-673777.nxml--mRNA
Caption: use in real-time PCR. Real-time PCR analysis was performed using the primers shown in **Table 1**  List of primers used for quantitative RT-PCRGAPDHYWHAZCCND1CCND2CDK1CDK2CCNB1PCNAp27Kip1p21cip1
Genes (8): CDK1 YWHAZ CCND2 GAPDH CDK2 CCNB1 PCNA CCND1
